Paper: PMC3066125
Gene lists read by software from the paper's tables and supplementary files (Rummagene). Names were converted to human gene symbols, whatever the organism studied; row order is not kept.

Column: 1297-9716-42-48.nxml--Symbol
Caption: The bovine microarray, which included 86 **1**  Genes significantly induced in the bovine small intestine by Cooperia oncophora infections*ABCG1ALOX15BAALCBEST4BZW1BZW2CALB1CCT3CDH26CDK8CEBPBCKAP5COL17A1CYR61DDNDIMT1LDIO2DYNC1LI1ELP2ENDOD1ETV5F11GABRA2GABRA5GCLMGCNT3GIFGPR120GSTM4HERC6HGFHLA-AKSR2HS3ST1HTATIP2IDH3AIFI6IL1R2KIAA0415KRT7LIPMLONRF3LPOLRP8METTL8MX1NEBNOS2P2RX1PGA5PGM2PHGDHPOLSPRDX3PRSS2PTGS1PTPLAD1RELL2RGS13RSAD2SCDSEMA3BSF3A2SLC15A1SLC22A15SLC35A2SLC38A1SLC6A12SPP1TICAM2TINAGTMEM66TNFSF9TNS4UBA7ULBP3XAF1XRCC2ZBP1ZNF71
Genes (79): SLC15A1, GABRA5, DIO2, NEB, UBA7, HTATIP2, SLC35A2, BAALC, SARAF, KRT7, ENDOD1, PTGS1, TICAM2, BZW1, COL17A1, IDH3A, CCT3, RGS13, MX1, RSAD2, SPP1, BEST4, GSTM4, GCNT3, GABRA2, TINAG, LONRF3, FFAR4, SF3A2, ALOX15, LPO, ZBP1, RELL2, KSR2, PRSS2, CDK8, DYNC1LI1, LIPM, SLC6A12, DIMT1, HLA-A, HS3ST1, PGA5, IFI6, XAF1, XRCC2, TENT4A, BZW2, SLC38A1, PHGDH, AP5Z1, TNFSF9, CEBPB, CALB1, CCN1, CKAP5, ULBP3, CDH26, SEMA3B, ELP2, ZNF71, IL1R2, SLC22A15, SCD, HGF, ETV5, NOS2, DDN, METTL8, GCLM, ABCG1, TNS4, HACD3, PRDX3, F11, PGM2, P2RX1, HERC6, LRP8

Column: 1297-9716-42-48-S3.XLS-Sheet1-Gene_Symbol
Caption: The mRNA expression of 16 genes was analyzed using real-time RT-PCR (Additional file **3**)  Additional file 3Primers used in the experiment. Primers for 15 genes used in the experiment  Click here for file
Genes (13): RPS29, LTC4S, ALOX15, ALOX12, CALB1, ALOX5AP, VDR, TBXAS1, CDH26, ALOX5, PLA2G4A, NOS2, LTA4H
